Paper: PMC12673773
Source: Rummagene, which extracts columns of genes from supplementary tables. Genes are given as human symbols even where the study used another organism, and not in the table's order.

Column: 12986_2025_1043_MOESM1_ESM.docx-1-Gene_ID
Genes (23): AKT1 AKT2 AKT3 BAX CASP3 CASP9 CDK1 CDK2 CDK4 CDK6 DIABLO FTH1 GAD1 GAD2 GCLC GPX4 MAVS NCOA4 NLRP6 PTEN SLC3A2 TP53 YAP1
